Gene lists read by software from the paper's tables and supplementary files (Rummagene). Names were converted to human gene symbols, whatever the organism studied; row order is not kept.

Genes (14): CCL11 CCL21 CCL13 CCL3 CCL19 CXCL16 CXCL8 CXCL12 CCL4 CCL20 CCL5 CCL22 CCL2 CXCL10
Column: Table_1.DOC-3-Unnamed_1; Table_1.DOC-10-NAFL
Caption: of related terms by experienced librarians [complete search strategy is in the Appendix 1 (**Supplementary Material**]  Click here for additional data file

Genes (42): CCL16 CCL7 CXCL1 CCL17 CCL21 CCL5 CXCL2 CXCL10 CXCL8 CCL23 CCL3 CCL18 CXCL14 CXCL12 CCL28 CCL13 CCL27 CXCL3 CCL14 CCL2 CXCL16 CCL8 CCL20 CXCL6 CXCL11 CXCL5 CCL1 CCL19 XCL2 CCL4 CXCL9 CXCL13 CCL11 CCL26 XCL1 CCL24 PPBP CCL22 CCL15 PF4 CCL25 CX3CL1
Column: Table_1.DOC-6-Name_of_chemokine
Caption: of related terms by experienced librarians [complete search strategy is in the Appendix 1 (**Supplementary Material**]  Click here for additional data file

Genes (11): CXCR1 CCR7 CCR1 CCR5 CXCR2 CCR3 CXCR6 CCR6 CX3CR1 CXCR4 CXCR5
Column: Table_1.DOC-7-Receptors_of_Chemokine
Caption: of related terms by experienced librarians [complete search strategy is in the Appendix 1 (**Supplementary Material**]  Click here for additional data file

Genes (12): CCL19 CCL2 CCL5 CCL13 CCL11 CCL21 CXCL16 CXCL8 CCL4 CCL22 CXCL10 CCL3
Column: Table_1.DOC-12-Unnamed_0; Table_1.DOC-12-Unnamed_2; Table_1.DOC-14-NAFL; Table_1.DOC-18-NAFL_1
Caption: of related terms by experienced librarians [complete search strategy is in the Appendix 1 (**Supplementary Material**]  Click here for additional data file

Genes (11): CCL4 CCL20 CCL3 CCL19 CCL13 CXCL12 CXCL10 CCL21 CCL2 CCL22 CXCL8
Column: Table_1.DOC-13-Unnamed_0; Table_1.DOC-13-Unnamed_2; Table_1.DOC-19-NASH; Table_1.DOC-19-NASH_1; fimmu-11-01802.nxml--Unnamed_0
Caption: of related terms by experienced librarians [complete search strategy is in the Appendix 1 (**Supplementary Material**]  Click here for additional data file

Genes (11): CCL11 CXCL16 CCL4 CCL13 CCL22 CXCL8 CCL19 CCL21 CXCL10 CCL3 CCL5
Column: Table_1.DOC-14-NAFL_1
Caption: of related terms by experienced librarians [complete search strategy is in the Appendix 1 (**Supplementary Material**]  Click here for additional data file

Genes (11): CCL11 CCL19 CCL13 CXCL8 CXCL10 CCL4 CCL21 CCL2 CXCL16 CCL22 CCL3
Column: Table_1.DOC-14-NAFL_2
Caption: of related terms by experienced librarians [complete search strategy is in the Appendix 1 (**Supplementary Material**]  Click here for additional data file

Genes (11): CXCL16 CXCL8 CCL22 CCL5 CCL11 CCL21 CCL2 CCL13 CCL4 CXCL10 CCL19
Column: Table_1.DOC-15-NAFL
Caption: of related terms by experienced librarians [complete search strategy is in the Appendix 1 (**Supplementary Material**]  Click here for additional data file

Genes (11): CCL13 CCL2 CCL3 CCL5 CXCL16 CXCL8 CXCL10 CCL22 CCL11 CCL19 CCL21
Column: Table_1.DOC-15-NAFL_1
Caption: of related terms by experienced librarians [complete search strategy is in the Appendix 1 (**Supplementary Material**]  Click here for additional data file

Genes (11): CCL5 CCL21 CXCL16 CCL13 CCL4 CCL2 CXCL8 CCL22 CCL19 CCL3 CXCL10
Column: Table_1.DOC-15-NAFL_2
Caption: of related terms by experienced librarians [complete search strategy is in the Appendix 1 (**Supplementary Material**]  Click here for additional data file

Genes (11): CCL5 CCL4 CCL22 CCL21 CXCL10 CCL2 CCL3 CCL11 CXCL16 CCL19 CXCL8
Column: Table_1.DOC-16-NAFL
Caption: of related terms by experienced librarians [complete search strategy is in the Appendix 1 (**Supplementary Material**]  Click here for additional data file

Genes (11): CXCL8 CCL4 CXCL10 CXCL16 CCL11 CCL2 CCL13 CCL5 CCL21 CCL3 CCL22
Column: Table_1.DOC-16-NAFL_1
Caption: of related terms by experienced librarians [complete search strategy is in the Appendix 1 (**Supplementary Material**]  Click here for additional data file

Genes (11): CCL13 CCL4 CCL22 CCL3 CXCL16 CXCL8 CXCL10 CCL2 CCL5 CCL19 CCL11
Column: Table_1.DOC-16-NAFL_2
Caption: of related terms by experienced librarians [complete search strategy is in the Appendix 1 (**Supplementary Material**]  Click here for additional data file

Genes (11): CCL19 CCL3 CCL13 CXCL16 CCL5 CXCL10 CCL21 CCL2 CCL11 CCL4 CXCL8
Column: Table_1.DOC-17-NAFL
Caption: of related terms by experienced librarians [complete search strategy is in the Appendix 1 (**Supplementary Material**]  Click here for additional data file

Genes (11): CCL3 CCL4 CCL5 CCL11 CCL19 CXCL16 CXCL10 CCL13 CCL22 CCL2 CCL21
Column: Table_1.DOC-17-NAFL_1
Caption: of related terms by experienced librarians [complete search strategy is in the Appendix 1 (**Supplementary Material**]  Click here for additional data file

Genes (11): CCL2 CCL21 CCL11 CCL3 CXCL16 CCL13 CCL19 CXCL8 CCL4 CCL5 CCL22
Column: Table_1.DOC-17-NAFL_2
Caption: of related terms by experienced librarians [complete search strategy is in the Appendix 1 (**Supplementary Material**]  Click here for additional data file

Genes (11): CCL5 CXCL10 CCL19 CCL2 CCL22 CCL3 CCL21 CCL11 CCL4 CCL13 CXCL8
Column: Table_1.DOC-18-NAFL
Caption: of related terms by experienced librarians [complete search strategy is in the Appendix 1 (**Supplementary Material**]  Click here for additional data file

Genes (10): CXCL8 CCL20 CCL19 CXCL12 CCL21 CCL22 CCL3 CXCL10 CCL4 CCL13
Column: Table_1.DOC-20-NASH
Caption: of related terms by experienced librarians [complete search strategy is in the Appendix 1 (**Supplementary Material**]  Click here for additional data file

Genes (10): CCL20 CCL21 CXCL8 CXCL12 CCL2 CCL4 CCL22 CCL13 CCL19 CXCL10
Column: Table_1.DOC-20-NASH_1
Caption: of related terms by experienced librarians [complete search strategy is in the Appendix 1 (**Supplementary Material**]  Click here for additional data file

Genes (10): CCL22 CXCL12 CCL20 CXCL8 CCL3 CCL21 CCL2 CCL13 CXCL10 CCL19
Column: Table_1.DOC-21-NASH
Caption: of related terms by experienced librarians [complete search strategy is in the Appendix 1 (**Supplementary Material**]  Click here for additional data file

Genes (10): CCL21 CCL13 CXCL12 CCL4 CCL3 CCL22 CCL2 CXCL10 CXCL8 CCL20
Column: Table_1.DOC-21-NASH_1
Caption: of related terms by experienced librarians [complete search strategy is in the Appendix 1 (**Supplementary Material**]  Click here for additional data file

Genes (10): CCL22 CCL2 CCL20 CCL21 CCL4 CXCL8 CCL3 CXCL12 CCL13 CCL19
Column: Table_1.DOC-21-NASH_2
Caption: of related terms by experienced librarians [complete search strategy is in the Appendix 1 (**Supplementary Material**]  Click here for additional data file

Genes (10): CCL20 CXCL8 CCL21 CCL4 CCL22 CCL19 CXCL12 CCL3 CCL2 CXCL10
Column: Table_1.DOC-22-NASH
Caption: of related terms by experienced librarians [complete search strategy is in the Appendix 1 (**Supplementary Material**]  Click here for additional data file

Genes (10): CCL21 CXCL12 CCL22 CCL19 CXCL8 CCL13 CCL3 CXCL10 CCL4 CCL2
Column: Table_1.DOC-22-NASH_1
Caption: of related terms by experienced librarians [complete search strategy is in the Appendix 1 (**Supplementary Material**]  Click here for additional data file

Genes (10): CCL22 CCL2 CXCL10 CXCL12 CCL19 CCL3 CXCL8 CCL13 CCL4 CCL20
Column: Table_1.DOC-22-NASH_2
Caption: of related terms by experienced librarians [complete search strategy is in the Appendix 1 (**Supplementary Material**]  Click here for additional data file

Genes (10): CCL4 CXCL8 CXCL10 CCL2 CCL19 CXCL12 CCL20 CCL13 CCL21 CCL3
Column: Table_1.DOC-23-NASH
Caption: of related terms by experienced librarians [complete search strategy is in the Appendix 1 (**Supplementary Material**]  Click here for additional data file

Genes (10): CCL4 CCL21 CCL2 CCL20 CXCL10 CCL22 CCL3 CCL19 CXCL12 CCL13
Column: Table_1.DOC-23-NASH_1
Caption: of related terms by experienced librarians [complete search strategy is in the Appendix 1 (**Supplementary Material**]  Click here for additional data file

Genes (10): CXCL8 CCL4 CXCL10 CCL13 CCL19 CCL21 CCL2 CCL3 CCL20 CCL22
Column: Table_1.DOC-23-NASH_2
Caption: of related terms by experienced librarians [complete search strategy is in the Appendix 1 (**Supplementary Material**]  Click here for additional data file

Paper: PMC7530185
